Paper: PMC9597435
Source: Rummagene, which extracts columns of genes from supplementary tables. Genes are given as human symbols even where the study used another organism, and not in the table's order.

Column: mmc2.xls-Sheet1-Symbol
Caption: Multimedia component 2
Genes (10): COX5A, GABRA1, GRM5, NDUFA13, NDUFA6, NDUFB8, NDUFS1, NDUFS7, NTRK2, SYN1
